Paper: PMC7547102
Gene lists read by software from the paper's tables and supplementary files (Rummagene). Names were converted to human gene symbols, whatever the organism studied; row order is not kept.

Column: 41598_2020_73942_MOESM6_ESM.xlsx-Table_S2-Unnamed_2
Caption: as well as their feature importance for the regression model are shown in Table **S1**  Supplementary Tables
Genes (41): AGBL5, ALKBH8, BCL2, BIVM, CAMSAP1, CDC20, CIMAP2, CLDND2, CST7, DHRS9, DOCK3, ENO3, ERLIN1, EZH2, FASTK, GALNT3, GBP2, GDPD1, GMCL1, GRIPAP1, GSKIP, GTF3C1, KLRD1, LENG1, NIPSNAP1, OTX1, PARP10, PPP2R1B, PPP2R2B, PRP4K, PTRH1, RAB27B, SBNO2, SUSD1, SYPL1, THNSL1, TIMCC, TMLHE, UBB, USP21, ZBTB38

Column: 41598_2020_73942_MOESM6_ESM.xlsx-Table_S3-Unnamed_2; 41598_2020_73942_MOESM6_ESM.xlsx-Table_S3-Unnamed_3
Caption: as well as their feature importance for the regression model are shown in Table **S1**  Supplementary Tables
Genes (204): ABAT, ACKR2, ADAM17, ADIRF, AKIP1, ALDH1L2, AMOTL1, APOE, ARHGDIB, ARL6, ARMC2, AS3MT, ASNS, ATF4, AUH, B3GALT4, BBS2, BCAR3, BLM, C1QBP, C20orf203, CBLN3, CCND3, CD14, CD1B, CDPF1, CEP72, CHI3L1, CKAP2L, CLEC9A, CMC1, COL15A1, COPG1, CPSF4, CREB3, CXCL9, CYB561D2, DDO, DDX43, DIABLO, DMKN, DNAI4, DNMT3A, DPYSL4, DUSP7, DYNC1I2, ECI1, EDARADD, ELP6, ERGIC3, ERLN, EVC2, FAM53A, FARP1, FBXO25, FKBP10, FKBP9, FLAD1, FTCDNL1, GALNT7, GPER1, GSPT2, GSTM3, GTSF1L, HACL2, HAS3, HCLS1, HEY2, HOPX, HRAS, HSD17B10, IFT54, IFT70A, IHO1, IK, IRS1, KCNA2, KCNJ14, KIAA1191, KIF23, KNDC1, LMF2, LNX1, MAGEF1, MAN1B1, MAP1LC3B2, MAP2K2, MAP2K4, MCL1, MCRS1, MGAT5B, MLX, MRPL55, MRPS18B, MTCH1, MYO15A, MYO5B, MYORG, NCAPH2, NECAP2, NFKBIE, NKD1, NOTCH2, NRL, NUAK2, OPHN1, OXLD1, OXTR, PDE6C, PDZD11, PEA15, PEDS1, PELI1, PGAP6, PHF7, PHLDA3, PIDD1, PIGQ, PKD1L1, PKDCC, PLIN1, PODXL, PPEF1, PPP3R1, PRPF38B, PRXL2C, PUDP, PYURF, RAB21, RAB2B, RAB4A, RAB4B, RAC2, RAG1, RAMP3, RAPGEF2, RGS9BP, RILPL1, RND2, RNF103, RPUSD1, RRP7A, RSRP1, RTEL1, RTL8A, SASH1, SAYSD1, SCAND1, SEH1L, SHD, SLC22A15, SLC39A3, SLC4A1AP, SMG8, SNW1, SNX1, SNX20, SPATA7, SPOP, SSPN, STAMBP, STAT6, STRIP1, STT3A, TANC2, TBC1D20, TBCB, TEN1, THOC1, TIFAB, TIMCC, TIMM10B, TMED6, TMEM18, TMEM191C, TMEM218, TMEM254, TNF, TNFRSF19, TRARG1, TREML4, TRIM7, TRIM73, TSR3, TSSC4, TTC16, TUSC1, UBE2E3, UBE3D, UCK1, UPK2, USP6NL, VAV1, WBP2NL, WDCP, XCL2, XRCC5, ZFP2, ZNF132, ZNF143, ZNF17, ZNF69, ZNRD2, ZRANB3
